Paper: PMC8938512
Gene lists read by software from the paper's tables and supplementary files (Rummagene). Names were converted to human gene symbols, whatever the organism studied; row order is not kept.

Column: 41467_2022_29085_MOESM4_ESM.xlsx-Glycolysis_geneset-Glycolysis
Caption: We used the following publicly available gene expression datasets: GSE998**1**  Supplementary Data 1
Genes (37): PFKFB2, LDHA, HK2, PGAM2, PFKM, PDK4, ALDOC, PDK3, ENO3, PDK2, SLC2A4, GAPDH, PKM, GAPDHS, GPI, PKLR, HK3, SLC2A2, TPI1, PFKFB1, PGAM1, PFKP, PGK1, PDK1, PFKL, GCK, ENO1, ENO4, LDHB, ALDOB, SLC2A1, ENO2, ALDOA, HK1, PFKFB4, SLC2A3, PFKFB3

Column: 41467_2022_29085_MOESM4_ESM.xlsx-Glycolysis_geneset-Antioxidant_response
Caption: We used the following publicly available gene expression datasets: GSE998**1**  Supplementary Data 1
Genes (23): GSTA3, NQO1, GCLM, GSTO2, GLYAT, MAFF, GCLC, GSTA1, TXNRD1, ME1, NCEH1, GSTA2, SRXN1, SLC7A11, DHCR24, SQOR, CAT, SESN2, HMOX1, GSTA4, NFE2L2, GSTO1, ALDH3A1
